Paper: PMC6126690
Source: Rummagene, which extracts columns of genes from supplementary tables. Genes are given as human symbols even where the study used another organism, and not in the table's order.

Column: oncotarget-09-32448-s003.docx-0-ADSL
Caption: were unique for the combination group (orange area in Figure 4A, protein lists in **Supplementary Table 2**)
Genes (13): ALG2, ASNS, ATF1, ATP5F1B, ATP5PO, BAG5, BCS1L, BNIP1, CLPTM1L, CLSPN, COLGALT1, CREB1, DDX5

Column: oncotarget-09-32448-s003.docx-0-DGCR14
Caption: were unique for the combination group (orange area in Figure 4A, protein lists in **Supplementary Table 2**)
Genes (11): DHRS4, DIDO1, DNAJC9, EXOSC8, FAM169A, FARSA, FLYWCH2, FXR1, GCC1, GLS, RETREG2

Column: oncotarget-09-32448-s003.docx-0-GLYR1
Caption: were unique for the combination group (orange area in Figure 4A, protein lists in **Supplementary Table 2**)
Genes (12): GMPPA, GOLGB1, GORASP2, HMGB3, HSPA5, HSPA9, HYOU1, IRF2BP2, KDM3A, KIAA1217, LRCH4, LRRC47

Column: oncotarget-09-32448-s003.docx-0-MAGOHB
Caption: were unique for the combination group (orange area in Figure 4A, protein lists in **Supplementary Table 2**)
Genes (13): MED31, MPHOSPH6, MRPL15, MRPL39, MRPL40, MTHFD2, MTPAP, NCAPH2, NENF, OGDH, PDRG1, PICALM, POLR2L

Column: oncotarget-09-32448-s003.docx-0-PPP1R18
Caption: were unique for the combination group (orange area in Figure 4A, protein lists in **Supplementary Table 2**)
Genes (13): PRCP, PRPF4, RAB21, RAD50, RBBP4, RBM14, RCC1, RNF169, RPN2, RPS14, RPSA, SDF2L1, SF1

Column: oncotarget-09-32448-s003.docx-0-SMARCB1
Caption: were unique for the combination group (orange area in Figure 4A, protein lists in **Supplementary Table 2**)
Genes (13): SMC3, SNRNP40, SNW1, SPAG1, SRSF10, SSB, STRAP, SYNCRIP, TFAM, TIAL1, TOMM34, TPT1, TRABD

Column: oncotarget-09-32448-s003.docx-0-XPA
Caption: were unique for the combination group (orange area in Figure 4A, protein lists in **Supplementary Table 2**)
Genes (7): TRPV1, TXNDC12, TXNDC5, UBTF, WDR18, XPA, ZNF638

Column: oncotarget-09-32448-s003.docx-1-ABR
Caption: were unique for the combination group (orange area in Figure 4A, protein lists in **Supplementary Table 2**)
Genes (7): ANP32E, AP3M2, ARFGAP1, ARHGEF40, ATP2B4, CDK5, RTRAF

Column: oncotarget-09-32448-s003.docx-1-CHMP4B
Caption: were unique for the combination group (orange area in Figure 4A, protein lists in **Supplementary Table 2**)
Genes (7): COPS2, COPS5, CTDP1, CUL3, DNMBP, EIF3D, RIGI

Column: oncotarget-09-32448-s003.docx-1-EIF3E
Caption: were unique for the combination group (orange area in Figure 4A, protein lists in **Supplementary Table 2**)
Genes (7): EIF3L, EXOC7, FAM120A, GSDMD, GSPT1, HAT1, HSP90AB1

Column: oncotarget-09-32448-s003.docx-1-IQGAP1
Caption: were unique for the combination group (orange area in Figure 4A, protein lists in **Supplementary Table 2**)
Genes (7): AFDN, KIDINS220, MAVS, NAP1L4, NAPG, PDIA4, PPIH

Column: oncotarget-09-32448-s003.docx-1-PSMB4
Caption: were unique for the combination group (orange area in Figure 4A, protein lists in **Supplementary Table 2**)
Genes (7): RBM19, RNF138, RPLP1, RPS13, RSF1, SLK, SMARCA2

Column: oncotarget-09-32448-s003.docx-1-SMEK1_2
Caption: were unique for the combination group (orange area in Figure 4A, protein lists in **Supplementary Table 2**)
Genes (7): STAT3, STAT6, TCP11L1, TFCP2, TFPT, TM9SF2, ZNRD2

Column: oncotarget-09-32448-s003.docx-1-TNPO1
Caption: were unique for the combination group (orange area in Figure 4A, protein lists in **Supplementary Table 2**)
Genes (7): VAC14, VPS16, WDR81, WRN, XPOT, YBX1, ZFYVE19

Column: oncotarget-09-32448-s003.docx-2-ABHD10
Caption: were unique for the combination group (orange area in Figure 4A, protein lists in **Supplementary Table 2**)
Genes (15): ACOT9, AIFM1, AIMP1, AK3, ALDH1B1, ANXA1, ANXA4, ARF5, ATXN2L, BAZ1B, BCAS2, BUB3, C1QBP, CCNT1, MTNAP1

Column: oncotarget-09-32448-s003.docx-2-CDCA3
Caption: were unique for the combination group (orange area in Figure 4A, protein lists in **Supplementary Table 2**)
Genes (15): CDK9, CHAF1B, CHAMP1, CNPY2, CORO1C, CPSF1, CRNKL1, CUL1, DDX18, DDX19B, DDX47, DECR1, DHX38, DHX8, DIS3

Column: oncotarget-09-32448-s003.docx-2-DLAT
Caption: were unique for the combination group (orange area in Figure 4A, protein lists in **Supplementary Table 2**)
Genes (15): DNAJB1, DNAJC8, DNTTIP2, DTX3L, ECHS1, EXOSC4, FBL, FDXR, FKBP4, GMPS, GNL3, GNPDA1, HADHB, HCCS, HIP1R

Column: oncotarget-09-32448-s003.docx-2-HNRNPA3
Caption: were unique for the combination group (orange area in Figure 4A, protein lists in **Supplementary Table 2**)
Genes (15): HNRNPAB, IDH3B, IFI35, IK, KDM2A, KIF23, KIF2C, LAMTOR1, LRRC41, LSM4, LUC7L, LUC7L3, MAFF, MAGOH, MARCKSL1

Column: oncotarget-09-32448-s003.docx-2-MAT2A
Caption: were unique for the combination group (orange area in Figure 4A, protein lists in **Supplementary Table 2**)
Genes (15): MAT2B, MAX, MBLAC2, MED17, MKI67, MMS19, MNT, MRPL3, MRPL45, MRPS24, MSN, NOL6, NUCLEOLIN, NUP62, RIOX1

Column: oncotarget-09-32448-s003.docx-2-PAPOLA
Caption: were unique for the combination group (orange area in Figure 4A, protein lists in **Supplementary Table 2**)
Genes (15): PCBP1, PES1, PNPT1, PPAT, RBM4, RBM42, RETSAT, RPL3, RPL9, RPS3A, RPS4X, RPS7, RTCB, SART1, SCP2

Column: oncotarget-09-32448-s003.docx-2-SF3A2
Caption: were unique for the combination group (orange area in Figure 4A, protein lists in **Supplementary Table 2**)
Genes (12): SLC4A1AP, SUPT6H, SUPV3L1, TCERG1, TONSL, TRMT6, TXNRD1, TYMS, VIM, WDR3, WDR36, YBX3

Column: oncotarget-09-32448-s003.docx-3-ABCF3
Caption: were unique for the combination group (orange area in Figure 4A, protein lists in **Supplementary Table 2**)
Genes (22): ACACA, ACTN4, ACY1, ADD1, AKAP12, AKAP13, AMPD2, ANAPC7, ANKHD1, ANKRD50, AP1M1, AP3B1, AP3S1, ARCN1, ARFGEF1, ARFGEF2, ARHGAP35, ARHGEF10, ARL4C, BAIAP2, BIRC6, CAMK2D

Column: oncotarget-09-32448-s003.docx-3-CAMSAP2
Caption: were unique for the combination group (orange area in Figure 4A, protein lists in **Supplementary Table 2**)
Genes (22): CAP2, CAPN2, CCDC6, CDC42BPB, CDK17, CEP170B, CERT1, CKAP5, CLPX, CNOT1, CNOT2, COPA, CSE1L, CSK, CTNNA1, CTNND1, DCTN2, DIAPH3, DNAAF5, DST, GSDME, WASHC3

Column: oncotarget-09-32448-s003.docx-3-DYNC1H1
Caption: were unique for the combination group (orange area in Figure 4A, protein lists in **Supplementary Table 2**)
Genes (22): ABRAXAS2, EGFR, EIF2D, EIF5B, ELF1, EML4, FASN, FER, FRYL, GBF1, GOLGA3, GTF2I, HECTD1, IPO8, IRF9, JAK1, KIF15, KPNA6, MAN2A1, RELCH, RETREG3, WASHC2C

Column: oncotarget-09-32448-s003.docx-3-MAP2K3
Caption: were unique for the combination group (orange area in Figure 4A, protein lists in **Supplementary Table 2**)
Genes (20): MAP4K4, MAPK14, MGA, MICAL2, MICU2, MYO9B, NAGK, NAV1, NCAPG, NEDD4L, NEK9, OSBPL10, PAK4, PDCD10, PDXDC1, PELO, PLIN3, POLR2B, POLR3D, PPP2R5B

Column: oncotarget-09-32448-s003.docx-3-PPP3CA
Caption: were unique for the combination group (orange area in Figure 4A, protein lists in **Supplementary Table 2**)
Genes (21): AFG2A, CAVIN3, PPP6R3, PRKDC, PTPN12, RABGAP1, RNF213, RPS6KA3, RRBP1, SEC16A, SEC23IP, SEC24D, SIX5, SNX1, SNX15, SNX21, SNX27, SNX5, SNX8, SOX9, SRGAP1

Column: oncotarget-09-32448-s003.docx-3-SRPK2
Caption: were unique for the combination group (orange area in Figure 4A, protein lists in **Supplementary Table 2**)
Genes (22): SKIC3, ST13, STAG2, STK4, STUB1, SYAP1, TBC1D9B, TMEM263, TRIO, TUBGCP2, UBE4B, USO1, USP25, USP47, USP5, USP9X, UVRAG, VMA21, VPS53, WDR70, WNK1, YAP1

Column: oncotarget-09-32448-s002.docx-0-ABCF2
Caption: identified only in the combination group (orange area in Figure 3A, gene lists in **Supplementary Table 1**)
Genes (39): ABHD5, ABL2, ADRM1, AK3, AKIRIN1, ALB, AMMECR1L, ARL5B, ATP6V0B, BAG5, BCL6, BLOC1S2, BRMS1, BRPF1, BTG2, BTN2A1, C12orf57, C5orf22, CASP3, CCDC137, CCL20, CCNE1, CCT6A, CDH24, CEBPA, CHCHD7, CHERP, CHMP5, DIPK2A, EPOP, FAAP24, FAM219B, LLPH, MPC2, NDUFAF4, RSRP1, SDE2, UQCC4, VCPKMT

Column: oncotarget-09-32448-s002.docx-0-CIDECP
Caption: identified only in the combination group (orange area in Figure 3A, gene lists in **Supplementary Table 1**)
Genes (42): COPS8, CRY2, CYP27B1, DBR1, DDX39A, DEDD2, DGCR6, DNAJB4, DUSP10, DYNLT1, EAPP, ECE2, EED, EEF2KMT, EFNB1, EID2, EIF1, EIF2S1, EIF4A3, EIF4EBP2, EIF5, ELOVL4, ENDOG, ENSA, EOLA1, ETS2, EXO5, EXOSC4, FAM111B, FAM89A, FBXO45, FBXO5, FEN1, FSTL3, GABARAPL1, GADD45B, GADD45GIP1, GATA2, GDI1, GGH, RFLNB, TVP23B

Column: oncotarget-09-32448-s002.docx-0-GMNN
Caption: identified only in the combination group (orange area in Figure 3A, gene lists in **Supplementary Table 1**)
Genes (38): GOLGA7, GPATCH4, GPRC5A, GPRIN1, GZF1, H2AC18, HCST, HMGB1, HNRNPA2B1, IFI30, IGFBPL1, IL18BP, ILF2, INSM2, IPO13, IRX3, IRX5, JUNB, KBTBD8, KCTD6, KHDC4, KLHL21, LAGE3, LGMN, MAD2L1BP, MAD2L2, MAFF, MAFG, MARCKSL1, MASTL, MBD1, MCOLN1, MEA1, MED31, METTL13, METTL6, MICB, MLF1

Column: oncotarget-09-32448-s002.docx-0-MRPL18
Caption: identified only in the combination group (orange area in Figure 3A, gene lists in **Supplementary Table 1**)
Genes (41): DESI1, HELZ2, ICE2, MRPL32, MRPS12, MRPS17, MRPS24, MTX3, NAA30, NAA50, NAP1L5, NCDN, NDEL1, NDUFB9, NEURL4, NOC4L, NSUN5, NUDT15, NUP54, OFD1, OGFRL1, ORC1, PCBD1, PCNA, PDRG1, PERP, PGRMC1, PHACTR4, PHLDA2, PKMYT1, PLEKHO2, PLIN2, PNRC2, POLR2A, POLR2C, POLR2D, POLR3D, PPIF, PRPF4, PSME2, STK26

Column: oncotarget-09-32448-s002.docx-0-RAB15
Caption: identified only in the combination group (orange area in Figure 3A, gene lists in **Supplementary Table 1**)
Genes (37): ENTR1, RAB33B, RAE1, RANBP1, RASSF1, RBM18, RBM24, RBM34, RBM4, RCAN1, RDH5, RETSAT, RGS2, RHEBL1, RIT1, RND1, RNF103, RNF114, RPL10L, RPRML, RSRC2, S100PBP, SAP18, SAR1B, SCAND3, SCNM1, SELENOK, SERINC1, SGK1, SIK1, SLBP, SLC10A3, SLC25A15, SLC25A28, SLC35A4, SLC39A1, SLC39A6

Column: oncotarget-09-32448-s002.docx-0-SLC6A10P
Caption: identified only in the combination group (orange area in Figure 3A, gene lists in **Supplementary Table 1**)
Genes (25): FASTKD4, SLC6A8, SLFN11, SNRNP27, SNRNP70, SOD2, STARD13, SUPT6H, SYAP1, TAF9, TAP1, TBCC, TBP, TBX2, TCP1, TDG, TDP1, TFB2M, THAP1, THAP10, TICAM1, TJAP1, TMEM106C, TMEM132A, TMEM167A

Column: oncotarget-09-32448-s002.docx-0-TMEM170A
Caption: identified only in the combination group (orange area in Figure 3A, gene lists in **Supplementary Table 1**)
Genes (42): EMC6, FOXO3B, RO60, TCEAL9, TMX4, TOB1, TOB2, TOMM5, TOP3A, TRIM39, TRMT6, TSC22D1, TSEN54, TSPYL1, TSPYL2, TSR1, TTC4, TTF1, TXNL4B, TYRO3, U2AF1, UBL7, UNC119B, WDR53, ZBTB43, ZBTB44, ZFAND2A, ZNF124, ZNF200, ZNF211, ZNF23, ZNF286A, ZNF503, ZNF567, ZNF598, ZNF689, ZNF695, ZNF700, ZNF761, ZNF768, ZNFX1, ZWINT

Column: oncotarget-09-32448-s002.docx-1-ABCC4
Caption: identified only in the combination group (orange area in Figure 3A, gene lists in **Supplementary Table 1**)
Genes (115): ABR, ACAP2, ACSL3, ACTA2, ACTN1, ACVR1, ADARB1, AGRN, AHNAK, AKAP7, AKTIP, ALAD, ALDH6A1, ALG9, ANAPC10, ANKHD1, ANKIB1, ANO6, ANXA11, APPL2, ARF3, ARFGEF1, ARHGAP10, ARHGAP12, ARHGAP17, ARHGAP19, ARHGAP21, ARHGAP23, ARHGEF10, ARHGEF7, ASAP1, ASB8, ASCC3, ASPSCR1, ASXL1, ATG4C, ATM, ATP2C1, ATXN2, AUH, B4GALT5, BCAR3, BCAS4, BCAT1, BCL2, BMPR1A, C1GALT1C1, CAMK2G, CAPRIN1, CARM1, CAV2, CCDC6, CCNG1, CD46, CD47, CDC14B, CDCP1, CDK19, CDK5RAP2, CDK6, CENPF, CEP192, CEP63, CERK, CFAP300, CHCHD3, CHD9, CHM, CHN1, CLCN6, CLIC4, CLIP4, CNN2, CNOT1, CNOT2, CNOT6, CNPY4, COG6, COPZ1, COQ2, COQ5, COX10, CPD, CREB3L2, CRIM1, CRTC3, CS, CSNK1G1, CTBP1, CTTN, CUEDC1, CUL2, CUL4B, CWF19L2, DAZAP1, DBNDD1, DBNL, DCAF7, DDIT4, DDX10, DGLUCY, DNAAF9, ERLEC1, GLMP, HECTD4, IFT38, IFT43, MCUB, MIDEAS, MIS18BP1, NPRL3, NRDE2, TMEM245, TMEM256, ZNF839

Column: oncotarget-09-32448-s002.docx-1-DENND2A
Caption: identified only in the combination group (orange area in Figure 3A, gene lists in **Supplementary Table 1**)
Genes (113): ADGRG1, BICRA, DENND5A, DENND5B, DET1, DFFB, DHRS1, DHRS3, DHX15, DIAPH2, DIAPH3, DIP2B, DLGAP5, DNAJC10, DNAJC13, DOCK1, DOCK10, DOCK7, DOP1B, DPYD, DPYSL2, DTD1, DYM, DYNC1I2, DYNC2H1, EEF2K, EFHD2, EGFR, EHBP1, EIF4G3, ELMO2, ELOVL6, ELP4, EML4, ENAH, ENG, ENOX2, EPB41L2, EPS15, ERBB2, ERC1, ERGIC1, ERI3, ERICH1, ERLIN2, ETV6, EVI5, EVI5L, EVL, EXD2, EXOC4, EXOC6, EXT1, EXT2, FAF1, FAM117B, FAM171A1, FAM20C, FAR2, FARP1, FARS2, FAT1, FBXL2, FBXL20, FBXO11, FBXW11, FCHSD2, FER, FHOD3, FIBP, FIG4, FLNB, FLOT2, FNBP1, FNDC3B, FNIP1, FNTB, FOXJ3, FOXK1, FRMD4A, FRYL, FTO, FUT8, FYCO1, FZD2, GAB2, GABBR2, GALK2, GALNT10, GAS6, GBE1, GLB1, GLCE, GLG1, GMDS, GNA12, GNAQ, GNB1, GNB1L, GNG12, GNS, GOLGA3, GPHN, GRB10, GSDME, MECOM, MICU2, MVB12B, MYOF, NIBAN2, PIEZO1, RTL8B, WLS

Column: oncotarget-09-32448-s002.docx-1-GRK5
Caption: identified only in the combination group (orange area in Figure 3A, gene lists in **Supplementary Table 1**)
Genes (111): BICRAL, CERS6, DNAAF5, FOCAD, GSE1, GSK3B, GTF2F2, GTF3C2, GTPBP6, H1-0, HAGH, HDDC3, HEATR5B, HECTD1, HERC1, HERC2, HIBADH, HIBCH, HIPK2, HK1, HK2, HMBS, HMGA2, HNRNPA2B1, HNRNPA3, HNRNPD, HNRNPH3, HNRNPK, HNRNPR, HOXB8, HPCAL1, HPS3, HSD17B12, HSD17B4, HSPA5, IARS2, ID1, IDE, IDH1, IFI44, IFT52, IGF2R, IL13RA1, INO80, INPP4B, INPP5A, INSIG2, INTS2, INTS4, INTS9, INVS, IPO11, IPO8, IQCK, ITCH, ITFG1, ITGA3, ITGB1, ITGB5, ITPR3, ITSN1, JAK1, JARID2, KAT2B, KATNIP, KDM5B, KHDRBS1, KIAA0319L, KIAA0586, KIAA1671, KIF11, KIF1B, KIF20B, KIFAP3, KLF12, LACTB, LAMA5, LAMC1, LAMP2, LANCL1, LARP7, LARS2, LCLAT1, LCMT1, LHFPL2, LHFPL6, LIMCH1, LIPA, LMBR1, LMBRD1, LMNA, LMNB1, LONP2, LPAR1, LPCAT3, LPP, LRBA, LRP5, LRP8, LRRC1, LRRC20, LRRC28, LRSAM1, P3H2, PLAAT3, PRORP, PUDP, SPIDR, VWA8, WAPL, WASHC5

Column: oncotarget-09-32448-s002.docx-1-LSM14A
Caption: identified only in the combination group (orange area in Figure 3A, gene lists in **Supplementary Table 1**)
Genes (113): LTBP2, MACF1, MALL, MAN2B2, MANBA, MAP2K4, MAP3K4, MAP3K5, MAP4K4, MAP4K5, MAPKAP1, MARCHF4, MAT2A, MBTPS1, MCPH1, MCRS1, MCTP1, MED22, MED27, MEIS2, MEMO1, MERTK, METTL9, MGMT, MID1, MIF4GD, MIPEP, MIPOL1, MKLN1, MLLT10, MLPH, MPRIP, MRPL1, MRPL20, MRPS27, MRPS28, MSH3, MSRA, MSRB3, MT1A, MT1G, MT2A, MTA3, MTHFD1L, MTIF3, MTMR10, MTMR2, MTMR4, MTSS1, MVP, MYH10, MYH9, MYO10, MYO5A, MYO9A, MYO9B, MYOF, NAA15, NAP1L1, NAV1, NAV2, NCK1, NCK2, NCKAP1, NCOA1, NCOA6, NCOR2, NDE1, NDRG3, NDUFAF2, NDUFS4, NEDD4L, NEK1, NEK6, NFIA, NFIB, NFIC, NFIX, NICN1, NIN, NIPSNAP1, NME7, NOTCH2, NPEPPS, NSF, NSMCE1, NSMCE2, NT5DC1, NUDT7, NUMB, NUP133, NUP37, NXN, OPA1, OSBPL10, OSBPL1A, OSBPL3, OSBPL5, OSBPL9, OSTF1, P4HA2, PACSIN2, PAFAH1B1, PAM, PAN3, PARD6A, PARN, PARVA, PARVB, PBX3, PC, PCBP2, PLIN3

Column: oncotarget-09-32448-s002.docx-1-PCCA
Caption: identified only in the combination group (orange area in Figure 3A, gene lists in **Supplementary Table 1**)
Genes (116): ACER3, CDK14, COP1, ERI3, GATB, PCNT, PCNX1, PDCD6IP, PDE6D, PDGFC, PDGFRL, PDIA5, PDK3, PDS5A, PDS5B, PDSS2, PDXK, PECR, PEMT, PEPD, PEX11B, PEX14, PFKFB4, PFKP, PGM1, PHACTR2, PHF2, PHF21A, PHF3, PHKB, PI4KA, PIAS1, PIAS2, PIGK, PIGN, PIGU, PIK3CB, PIP4K2A, PIR, PJA2, PKP4, PLEKHA2, PLOD1, PLOD2, PLPP3, PLS3, PLXNA1, PNPLA6, PODXL, POLA1, POLR3B, POTEF, PPA2, PPARG, PPFIA1, PPFIBP1, PPHLN1, PPP1CB, PPP2R5C, PPP2R5E, PPP3CB, PRAG1, PRDM10, PREP, PRKAG2, PRKCA, PRKCZ, PRMT3, PRR16, PRRC1, PRSS23, PSMG2, PSRC1, PTBP3, PTPN4, PTPRA, PTPRF, PTPRG, PTPRK, PUM1, PUM2, RAB10, RAB11A, RAB11FIP1, RAB11FIP3, RAB40B, RAB40C, RAB7A, RABEP1, RABGAP1, RAI1, RAI14, RALA, RALGAPA1, RAPGEF1, RAPGEF6, RARA, RASA1, RB1, RBBP4, RBL2, RBMX, REEP5, RER1, REV1, RFTN1, RFX7, RGS12, RHBDF2, RHOT1, RIN2, RNASET2, RNF145, RNF216, RNFT2, RNGTT

Column: oncotarget-09-32448-s002.docx-1-RPRD2
Caption: identified only in the combination group (orange area in Figure 3A, gene lists in **Supplementary Table 1**)
Genes (113): CWC27, MYO18A, PPP6R3, RRAS2, RRBP1, RSRC1, RSU1, RTN4IP1, RXRA, RYK, SAMM50, SASH1, SBF2, SCAMP1, SCARB1, SCARB2, SCD5, SCMH1, SDC1, SEC23A, SEMA3A, SEMA4B, SEMA4D, SEPTIN10, SEPTIN6, SEPTIN9, SERGEF, SH3D19, SH3KBP1, SHB, SIK3, SIL1, SKAP2, SLC20A2, SLC23A2, SLC25A13, SLC25A26, SLC25A42, SLC27A1, SLC30A9, SLC35D2, SLC37A4, SLC39A10, SLC39A11, SLC41A3, SLC44A1, SLMAP, SMAD3, SMARCA1, SMARCA2, SMARCAL1, SMARCC1, SMS, SMYD2, SMYD3, SND1, SNUPN, SNX25, SORT1, SP1, SPA17, SPAST, SPATS2L, SPG11, SPIRE1, SPTBN1, SRBD1, SRI, SSH2, SSU72, ST3GAL3, ST7, STAG1, STAT6, STAU2, STIM1, STK24, STK3, STK39, STMN3, STT3B, STX8, SUCLG2, SUMF1, SUOX, SUPT3H, SVIL, SYNJ2BP, SYT15, TACC2, TAF1B, TAF4, TANC1, TANC2, TASP1, TBC1D16, TBC1D19, TBC1D22A, TBC1D9B, TBCD, TBCE, TBL1X, TBL1XR1, TCF12, TCF25, TEX2, TGFBR2, TGFBR3, THADA, TKT, TM9SF4, TMED10, UBASH3B

Column: oncotarget-09-32448-s002.docx-1-TMEM116
Caption: identified only in the combination group (orange area in Figure 3A, gene lists in **Supplementary Table 1**)
Genes (113): DCAF5, DYNC2I1, EIPR1, GIGYF2, MAP3K20, METTL27, POC1A, RNFT2, SNRNP35, SUN2, TIPE1, TMEM131, TMEM135, TMEM165, TMEM44, TMEM50B, TMLHE, TNFRSF1A, TNFRSF21, TNRC6B, TNS3, TOX2, TPM1, TPST2, TRAK1, TRAK2, TRAM2, TRAPPC12, TRIM33, TRIM44, TRIOBP, TRPT1, TRRAP, TSPAN4, TSPAN5, TSPAN9, TTC23, TTC27, TTLL5, TTYH3, TULP4, TUT4, TYW1, TYW1B, UBAC2, UBE2E2, UBE2E3, UBE2F, UBE2G1, UBE2L3, UBE4B, UBR3, UBTD1, UGGT2, UQCC1, USO1, USP13, USP24, USP34, USP48, USP6NL, USP9X, UVRAG, VAC14, VAV2, VCL, VEGFC, VEZF1, VMP1, VPS28, VPS41, VPS45, VPS8, WASF3, WDR1, WDR19, WDR25, WDR4, WDR59, WDR7, WDR70, WNT5B, WSCD1, XPO1, XPO4, XPR1, XRCC5, XYLT2, YAP1, YWHAE, YWHAZ, ZBTB14, ZBTB4, ZC3H3, ZCCHC14, ZFHX3, ZFP91, ZFYVE26, ZHX3, ZMAT5, ZMIZ1, ZMYM4, ZMYND8, ZNF277, ZNF362, ZNF395, ZNF407, ZNF609, ZNF618, ZSCAN31, ZYG11B, ZZEF1, ZZZ3
